Paper: PMC7268362 (part 2 of 2)
Gene lists read by software from the paper's tables and supplementary files (Rummagene). Names were converted to human gene symbols, whatever the organism studied; row order is not kept.

Column: 40478_2020_950_MOESM2_ESM.xlsx-Table_S7-Unnamed_2
Genes (64): ACTN1 ADAMTS9 ALDH8A1 ANXA1 ASPA ATG4C ATRNL1 BAAT BBIP1 CCNI CCNT1 CDK6 CHMP5 COL9A2 CRY2 CX3CR1 CXCL14 DCP2 DDX49 DEF8 DHRS9 DRC1 EMP1 EPB41 EPHB6 EZH1 EZR FAM107A GAS2 GPNMB GREM1 GSE1 INIP LSM11 MAN1C1 MAPK11 MAT2A MLPH MMP14 MOB1B MT3 NDUFB3 OMG OSBPL1A PAIP2B PALM3 PGAM2 PLLP PLPPR1 PRDX2 PYGM RNF152 ROCK2 STON1 TAF1B TNRC6C TPPP3 TSPYL2 TTLL7 UBB VIM ZMYM3 ZNF419 ZNF746

Column: 40478_2020_950_MOESM2_ESM.xlsx-Table_S7-Unnamed_3
Genes (61): ACTN1 ADAMTS9 ALDH8A1 ANXA1 ASPA ATG4C ATRNL1 BAAT BBIP1 CCNI CCNT1 CDK6 CHMP5 COL9A2 CRY2 CX3CR1 CXCL14 DCP2 DDX49 DEF8 DHRS9 DRC1 EMP1 EPB41 EPHB6 EZH1 EZR FAM107A GAS2 GPNMB GSE1 INIP LSM11 MAN1C1 MAPK11 MAT2A MLPH MMP14 MOB1B MT3 NDUFB3 OMG OSBPL1A PAIP2B PGAM2 PLLP PRDX2 PYGM RNF152 ROCK2 STON1 TAF1B TNRC6C TPPP3 TSPYL2 TTLL7 UBB VIM ZMYM3 ZNF419 ZNF746

Column: 40478_2020_950_MOESM2_ESM.xlsx-Table_S10-Unnamed_2
Genes (10): CHMP5 FOXP2 HSPA1A HSPB8 MMP14 OLFML3 PGAM2 PTOV1 TMEM101 WWC1

Column: 40478_2020_950_MOESM2_ESM.xlsx-Table_S10-Unnamed_3
Genes (9): CHMP5 FOXP2 HSPB8 MMP14 OLFML3 PGAM2 PTOV1 TMEM101 WWC1

Column: 40478_2020_950_MOESM2_ESM.xlsx-Table_S11-Unnamed_1
Genes (155): ACADVL ACKR3 ADRA1A AIF1 AK5 APOC1 APOD ARHGEF12 ARRDC4 ASPA ATP1A2 ATP1B1 ATP6V1E1 ATP8A1 ATRNL1 C1R CAPN3 CCNT1 CD74 CDKN1C CES4A CGNL1 CHMP5 CLMN CMC2 CMTM5 CNTN2 COL16A1 COQ5 CPM CREB5 CX3CL1 CX3CR1 DAPK1 DCAF5 DHRS9 DNAAF5 DOCK10 DRC1 DTNA EML1 EMP1 EMP3 EMX2 ERBB3 ERMN EVI2B EZR FAM107A FAR1 FASTKD3 FERRY3 FOLH1 FSTL1 GAREM2 GAS2 GATAD1 GFPT2 GNAS GRIA3 HHIP HNRNPA1 HSD11B1 HTRA1 IFT80 IGFBP4 IL6ST INIP IPO8 IRX2 ITGB4 IVD KANK2 KEL KIAA1217 KLHL4 MAG MAL MAOB MMP14 MOBP MSI2 MYL3 MYO1D NAV1 NCBP3 NOPCHAP1 NPAS2 NR2F2 NUDCD2 OLR1 OMG OSBPL1A PCDH9 PCDHB11 PDCD6 PDE8A PGAM2 PHACTR3 PI15 PIEZO2 PLLP PPP2R3A PTGDS PTPDC1 PTPRD PXK PYGM RAB6C RBM38 RBP7 ROBO1 RPL35A RPL5 RXRA SCARA3 SEC23B SERPINI1 SH3GL3 SH3KBP1 SH3TC2 SH3YL1 SHROOM4 SHTN1 SIPA1L1 SLAIN1 SLC24A2 SLC25A3 SLC2A5 SLC31A2 SLIRP SON SPOCK3 STON1 SYNC SYNDIG1 SYNJ2 TKT TMEM126A TMIE TNFRSF19 TNR TPD52 TPPP3 TRIM59 TSPYL2 UGT8 USH1C VLDLR WNK2 WWC1 YAP1 YWHAH ZFYVE16 ZNF708

Column: 40478_2020_950_MOESM2_ESM.xlsx-Table_S11-Unnamed_2
Genes (153): ACADVL ACKR3 ADRA1A AK5 APOC1 APOD ARHGEF12 ARRDC4 ASPA ATP1A2 ATP1B1 ATP6V1E1 ATP8A1 ATRNL1 C1R CAPN3 CCNT1 CD74 CDKN1C CES4A CGNL1 CHMP5 CLMN CMC2 CMTM5 CNTN2 COL16A1 COQ5 CPM CREB5 CX3CL1 CX3CR1 DAPK1 DCAF5 DHRS9 DNAAF5 DOCK10 DRC1 DTNA EML1 EMP1 EMP3 EMX2 ERBB3 ERMN EVI2B EZR FAM107A FAR1 FASTKD3 FERRY3 FOLH1 FSTL1 GAREM2 GAS2 GATAD1 GFPT2 GNAS GRIA3 HHIP HNRNPA1 HSD11B1 HTRA1 IFT80 IGFBP4 IL6ST INIP IPO8 IRX2 ITGB4 IVD KANK2 KIAA1217 KLHL4 MAG MAL MAOB MMP14 MOBP MSI2 MYL3 MYO1D NAV1 NCBP3 NOPCHAP1 NPAS2 NR2F2 NUDCD2 OLR1 OMG OSBPL1A PCDH9 PCDHB11 PDCD6 PDE8A PGAM2 PHACTR3 PI15 PIEZO2 PLLP PPP2R3A PTGDS PTPDC1 PTPRD PXK PYGM RAB6C RBM38 RBP7 ROBO1 RPL35A RPL5 RXRA SCARA3 SEC23B SERPINI1 SH3GL3 SH3KBP1 SH3TC2 SH3YL1 SHROOM4 SHTN1 SIPA1L1 SLAIN1 SLC24A2 SLC25A3 SLC2A5 SLC31A2 SLIRP SON SPOCK3 STON1 SYNC SYNDIG1 SYNJ2 TKT TMEM126A TMIE TNFRSF19 TNR TPD52 TPPP3 TRIM59 TSPYL2 UGT8 USH1C VLDLR WNK2 WWC1 YAP1 YWHAH ZFYVE16 ZNF708

Column: 40478_2020_950_MOESM2_ESM.xlsx-Table_S14-Unnamed_1; 40478_2020_950_MOESM2_ESM.xlsx-Table_S14-Unnamed_2
Genes (243): ABCA1 ACSBG1 ACYP2 ADAMTS9 ADRA1A AFMID AGTPBP1 AKR7A2 ALDH2 ANO6 ANOS1 ANP32A ANXA1 ANXA2 APP APPL2 ARHGEF10L ARHGEF12 ARHGEF2 ASPH ATG14 ATN1 ATP1A2 ATP1B1 ATP1B2 ATP6V1E1 ATP8A1 AZIN2 B4GALNT4 BAG3 BBIP1 BCL6 BMPR1B BNIP3L BOC C1R C1S CALM2 CARNS1 CCDC80 CD163 CD44 CDC42EP4 CDH23 CDK4 CDON CEBPB CHI3L1 CHPF CHPT1 CLIP1 CLU CMTM4 CMTM5 CNN3 COL4A1 COL6A1 COX4I1 CYRIB DAAM1 DAPK1 DENND2B DKK3 DNALI1 DSE DTNA EIF4G3 ELAPOR2 ELK3 EMP1 EMP3 EMX2 ENTREP1 EPB41 EPS15 EZR FAAH FAM107A FAM131B FAM181A FASN FGF2 FLNA FSAF1 FSTL1 FTO GABRG1 GDI1 GIPC1 GNG12 GPRC5C HSPB1 HSPB8 IFITM3 IFT80 IRAG1 IRF1 IRS2 ITGA7 ITGB4 ITSN1 KANK2 KLF2 KLHDC1 LACC1 LAMA5 LANCL2 LDLRAD4 LETMD1 LPCAT3 LRP1 LRRC8A MAFF MAN1C1 MAOB MAP3K14 MAP3K8 MAPK4 MAT2A MCC MDFIC MDGA1 MED13L MFAP4 MGST1 MMP14 MOB1B MPZL2 MSH3 MTMR7 MXD4 NAMPT NDUFB5 NDUFV3 NEK6 NHLRC2 NIBAN2 NIPA1 NIPAL3 NKIRAS1 NR2F1 NSMF NUCLEOLIN NUDCD2 OSMR PAAF1 PAFAH1B2 PAFAH1B3 PAIP2B PALLD PARN PCDHGA12 PCDHGA9 PCMT1 PHAF1 PIK3R1 PIRT PITPNC1 PLCD1 PLEC PLEKHM2 PLSCR4 PLTP PLXNB2 PPIL6 PRDX2 PRKAR1A PRKCB PRKG1 PTBP1 PURG QTMAN RAB11FIP4 RAB13 RAB40B RABGAP1 RAP1GDS1 RBM14 RCN1 RFX4 RHOC RNF19A RRAS2 RTN4 S100A6 SCARA3 SDC2 SEC14L5 SFXN5 SH3BP2 SH3GL3 SH3KBP1 SLC12A4 SLC3A2 SLITRK1 SMIM14 SNCA SNED1 SNX22 SON SORBS1 SOX9 SPECC1L SPHK1 STAG1 STEAP3 STMN1 SVIP SYNC SYNDIG1 TBC1D14 TBC1D2B TBX2 TGIF1 TIMP1 TK2 TMEM141 TPD52 TPST1 TRIL TRIM8 TRIP10 TSHZ1 TSR2 UBE2E2 UQCRC1 VAMP1 VIM VLDLR WDR1 WWC1 YAP1 YPEL2 ZBTB10 ZBTB16 ZBTB20 ZCCHC14 ZIC1 ZNF28 ZNF365 ZNF423 ZNF443 ZNF746

Column: 40478_2020_950_MOESM2_ESM.xlsx-Table_S14-Unnamed_10; 40478_2020_950_MOESM2_ESM.xlsx-Table_S14-Unnamed_11
Genes (166): ABCA1 ACSBG1 ADCK2 ADRA1A ANO6 ANXA1 APPL2 ARHGEF10L ARRDC4 ATP1A2 ATP1B2 ATP6V1E1 ATRNL1 BAG3 BCL6 BMPR1B BOC BTN3A1 C1R C1S CALM2 CCDC80 CD44 CDC42EP4 CDH23 CFAP53 CHI3L1 CHMP7 CHPT1 CLU CMTM4 CNN3 COA7 COX4I1 CYRIB DAAM1 DDX1 DDX49 DENND2A DENND2B DNALI1 DPF3 DTNA DYRK1A ECHDC2 EFNA1 ELK3 ELN EMP1 EMP3 EMX2 ENTREP1 EZR FAM107A FAM131B FGF2 FLNA FTO GABRG1 GALNS GGA1 GNG12 HIGD1A HSPB1 HSPB8 IRAG1 IRF1 ITGA7 ITGB4 JUNB KANK2 LAMA5 LANCL2 LETMD1 LRRC23 LRRC8A MAGEH1 MAOB MAP3K14 MAPK4 MAT2A MCC MDFIC MDGA1 MED13L MFAP4 MGST1 MMP14 MTMR7 MXD4 NDUFA1 NDUFB5 NDUFS5 NEK6 NFE2L1 NHLRC2 NIBAN2 NKIRAS1 NSRP1 NUDCD2 OSMR PAFAH1B3 PAGR1 PALLD PCDHGA12 PCMT1 PELI1 PHC3 PIK3R1 PIRT PITPNC1 PLCD1 PLEC PLSCR4 PLTP PLXNB2 POLD2 PPIA PRKAR1A PRKCB PRKG1 PTBP1 RAB13 RFX4 RNF19A S100A6 SCARA3 SERPINI1 SERTAD2 SH3BP2 SLC12A4 SLIRP SNCA SNCG SNED1 SORBS1 SOX9 SPHK1 STAG1 STEAP3 STMN1 STON1 SYNC TBC1D2B TBX2 TGIF1 TIMM8B TMEM141 TNRC6C TPD52 TPI1 TRIL TRIM8 TRIP10 UBQLN1 UQCRC1 VIM WDR1 WWC1 YAP1 ZBTB20 ZCCHC14 ZIC1 ZIC4 ZNF365 ZNF423

Column: 40478_2020_950_MOESM2_ESM.xlsx-Table_S14-Unnamed_19; 40478_2020_950_MOESM2_ESM.xlsx-Table_S14-Unnamed_20
Genes (126): ABCA1 ACSBG1 ADRA1A ANO6 ANXA1 APPL2 ARHGEF10L ATP1A2 ATP1B2 ATP6V1E1 BAG3 BCL6 BMPR1B BOC C1R C1S CALM2 CCDC80 CD44 CDC42EP4 CDH23 CHI3L1 CHPT1 CLU CMTM4 CNN3 COX4I1 CYRIB DAAM1 DENND2B DNALI1 DTNA ELK3 EMP1 EMP3 EMX2 ENTREP1 EZR FAM107A FAM131B FGF2 FLNA FTO GABRG1 GNG12 HSPB1 HSPB8 IRAG1 IRF1 ITGA7 ITGB4 KANK2 LAMA5 LANCL2 LETMD1 LRRC8A MAOB MAP3K14 MAPK4 MAT2A MCC MDFIC MDGA1 MED13L MFAP4 MGST1 MMP14 MTMR7 MXD4 NDUFB5 NEK6 NHLRC2 NIBAN2 NKIRAS1 NUDCD2 OSMR PAFAH1B3 PALLD PCDHGA12 PCMT1 PIK3R1 PIRT PITPNC1 PLCD1 PLEC PLSCR4 PLTP PLXNB2 PRKAR1A PRKCB PRKG1 PTBP1 RAB13 RFX4 RNF19A S100A6 SCARA3 SH3BP2 SLC12A4 SNCA SNED1 SORBS1 SOX9 SPHK1 STAG1 STEAP3 STMN1 SYNC TBC1D2B TBX2 TGIF1 TMEM141 TPD52 TRIL TRIM8 TRIP10 UQCRC1 VIM WDR1 WWC1 YAP1 ZBTB20 ZCCHC14 ZIC1 ZNF365 ZNF423

Column: 40478_2020_950_MOESM2_ESM.xlsx-Table_S15-Unnamed_1
Genes (114): ABHD12B ABHD14A ALK ALOX12 ANK3 ANKS1A ANKUB1 APAF1 ARFRP1 ARHGAP11A ARL2BP ASPM BCAS1 BDNF BRD7 C1orf56 C8orf88 CCDC152 CCND1 CDSN CHGA CNDP2 CNP COCH CPT2 CSDE1 CTU2 DARS2 DHODH DIMT1 DNAJC11 DNAJC7 DRC2 DUOX1 EPHX1 ERMN ETV4 FABP7 FAM216A FANCL FMN1 GAPDHS GGCX HDDC2 HEXD HMBOX1 HSPA8 IFIT3 IFT88 INTS8 JPH3 KCNJ6 KMT2E LDHAL6B LPIN2 LRRTM3 MBP MED22 MED26 MOB1A MOBP MOCS1 MT-ND4 MT-ND5 MTREX MYCBP NDUFS7 NEGR1 NF1 NLRP1 NME6 NT5DC2 PADI2 PAXBP1 PCDH12 PCDHA5 PHYHIPL PIGH PLP1 PPP1CA PRPF38A PRRG3 PTGES3 PTPRD R3HDM2 RARRES1 RIOX2 RNF214 RNF24 SCD SGCA SHISA7 SIRT2 SLC18A2 SLC27A1 SMAD4 SMC4 SMTN SP100 STAG1 SYS1 TAPBPL TBC1D12 TCP1 TRAPPC2 TRIM2 TRPT1 TUBB1 TUBB4A USP47 UTS2 WDR1 WRAP53 ZNF546

Column: 40478_2020_950_MOESM2_ESM.xlsx-Table_S15-Unnamed_2
Genes (112): ABHD12B ABHD14A ALK ALOX12 ANK3 ANKS1A ANKUB1 APAF1 ARFRP1 ARHGAP11A ARL2BP ASPM BCAS1 BDNF BRD7 C1orf56 C8orf88 CCDC152 CCND1 CDSN CHGA CNDP2 CNP COCH CPT2 CSDE1 CTU2 DARS2 DHODH DIMT1 DNAJC11 DNAJC7 DRC2 DUOX1 EPHX1 ERMN ETV4 FABP7 FAM216A FANCL FMN1 GAPDHS GGCX HDDC2 HEXD HMBOX1 HSPA8 IFIT3 IFT88 INTS8 JPH3 KCNJ6 KMT2E LDHAL6B LPIN2 LRRTM3 MBP MED22 MED26 MOB1A MOBP MOCS1 MTREX MYCBP NDUFS7 NEGR1 NF1 NLRP1 NME6 NT5DC2 PADI2 PAXBP1 PCDH12 PCDHA5 PHYHIPL PIGH PLP1 PPP1CA PRPF38A PRRG3 PTGES3 PTPRD R3HDM2 RARRES1 RIOX2 RNF214 RNF24 SCD SGCA SHISA7 SIRT2 SLC18A2 SLC27A1 SMAD4 SMC4 SMTN SP100 STAG1 SYS1 TAPBPL TBC1D12 TCP1 TRAPPC2 TRIM2 TRPT1 TUBB1 TUBB4A USP47 UTS2 WDR1 WRAP53 ZNF546

Column: 40478_2020_950_MOESM2_ESM.xlsx-Table_S17-Unnamed_2
Genes (313): ABI3BP ABR ACKR3 ACP6 ACTN1 ADAMTS9 ADAMTSL4 ADCY2 ADGRA3 ADGRG1 AHNAK ALDH2 ANO6 ANTXR1 AOC3 APLNR APOL4 AQP1 AQP4 ARHGEF26 ARHGEF6 ARID3A ARL5B ASAP3 ASS1 ATOSA ATP1A2 ATP1B2 ATP2A3 BHLHE40 BOC BTG2 C11orf71 C11orf96 C1QTNF1 C1R C1RL C1S CACHD1 CAPN9 CASP7 CCL2 CCT3 CCT6B CD109 CD44 CD81 CD93 CDH12 CDH4 CDKN1A CEBPD CFAP90 CHI3L1 CHI3L2 CHPF CLIC1 CLP1 CMTM4 CNN3 COL4A1 COL6A2 CP CPNE8 CRB2 CRIM1 CRISPLD1 CSRNP1 DCLK2 DDAH2 DNALI1 DOLK DPYSL3 DRC11 DTNA DXO EAF2 ECE1 EMID1 EMILIN1 EMP1 EMX2 ENTREP1 ERICH5 EZR F11R F3 F5 FADS2 FAM107A FAM167A FAM181A FAM20C FAS FBXO24 FGF2 FGFR3 FGR FLNA FLT3LG FOSL2 FPR1 GADD45B GBP1 GBP2 GFAP GHR GLI3 GLIS3 GLUD1 GNG13 GRAMD1C GRHL3 GYG2 HAMP HILPDA HLA-E HS3ST4 HS6ST3 HSD3B7 HSPB8 ICAM1 IDNK IER5L IFITM3 IGDCC3 IGDCC4 IL17D IL18R1 IL1R1 INCA1 IRAG1 ITGA7 ITGB3 ITGB3BP ITGB4 ITM2C ITPA ITPKC JUN JUNB KCNN3 KIAA0040 KIAA1671 KLF6 LAMA1 LILRB3 LMO7 LPCAT1 LRAT LRIG1 LRRC37A LRRC55 LTBP1 LTBR LTF MAFF MAOB MAP3K8 MAPK4 MASP1 MCL1 MDFIC MED15 METRNL MGST1 MIDN MMP14 MT1E MT1X MT2A MXRA8 MYOM2 NCAN NFIL3 NFKBIA NHERF1 NLRX1 NME4 NOTCH2 NSMF NTN1 NTRK2 NTSR2 OSMR P2RY2 PAX8 PBXIP1 PCDH19 PCDHB4 PCDHGA3 PDE8B PDLIM1 PDLIM4 PDLIM5 PFKFB3 PGAM2 PHEX PIRT PLCD3 PLEC PLEKHO2 PLSCR1 PLTP PNMT PPIC PPM1M PRDM1 PRDX6 PRH1 PRMT2IP PRMT6 PRODH PRRX1 PSD2 PTGS2 PUSL1 PYGM RAB29 RAB32 RASD1 RASGEF1B RASL12 RBM47 RDH10 RFTN1 RFX4 RGMA RNF122 RNF144B RORB RYR3 S100A10 S100A6 S1PR1 S1PR3 SCARA3 SDC3 SDC4 SELENBP1 SERPINA1 SERPINA3 SERPING1 SFN SH3BP2 SIK1 SLC11A1 SLC14A1 SLC24A4 SLC25A18 SLC39A14 SLC41A1 SLC6A11 SLC7A2 SLCO1C1 SMAD3 SMIM1 SMOX SNED1 SNTA1 SNTB1 SNTG2 SOCS3 SOX9 SPAG8 SPARC SPOCD1 SPON1 SRPX STC1 STOM STON1 SYNPO2 TAFA2 TATDN3 TC2N TGFB2 THBD TIMP1 TJP2 TLE3 TM4SF1 TMEM101 TMEM132A TMEM132E TMEM158 TMEM200C TMEM255B TMEM47 TNC TNFRSF1A TP53I13 TPST2 TRIL TRIP10 TRIP6 TRPS1 TSHZ2 TTF1 TTN VANGL2 VASN VAX1 VWA5A WFS1 WLS WWC1 WWTR1 YBX3 YTHDF1 ZMAT1 ZNF385A ZNF436

Column: 40478_2020_950_MOESM2_ESM.xlsx-Table_S17-Unnamed_12
Genes (160): ACAP3 ACY3 ADGRL1 AHDC1 ANKS6 ANO8 ARL6IP5 ARV1 ATG3 ATL1 ATP1B1 ATP6AP2 BAHCC1 BCHE BCL9L BPNT1 BRD1 CARM1 CCDC122 CCNG1 CDC25B CELSR3 CEP250 CFL2 CHD3 CIC CLCN3 CLDN9 CLEC9A COL27A1 COL6A1 COL7A1 COX5B CRIP3 CRTC1 CTC1 DDX27 DNER DUSP8 EMB EMC7 ESPNL FAU FBRSL1 FBXL19 FEZ2 FGFR1 GALNT1 GBA1 GCA GGA2 GNA11 GPC1 GSE1 HIGD1A HSBP1 IARS2 IDUA IGSF9B IL33R IQSEC2 IRGQ JRK KCND1 KDM2A KDM6B LAMA5 LAPTM4B MAMDC4 MAP2K3 MAPK11 MAPKBP1 MGST3 MIDEAS MKNK2 MLLT1 MORC1 MPRIP MROH6 MRPL40 MTCL2 MXD4 MYPOP MYRIP NCOA4 NDUFA13 NINL NLGN2 NLRP3 NOP14 NPDC1 NPTXR NRXN2 NUMBL OBSCN OLR1 PAGR1 PCDHB13 PCDHGA8 PCDHGB2 PCDHGB6 PDE4DIP PDPK1 PDXK PGRMC1 PIANP PIGK PIP5K1C PITPNM2 PKD1 PPP1R9B PPP6C PRKACB PRRC2B PTCH1 PTCH2 PTP4A1 RAI1 RAP1GDS1 RBP7 RCAN2 RPL11 RPL22 RPL23 RPL30 RPS11 RPS24 RPS25 RPS4X RPS8 SARM1 SETD1B SHANK3 SKI SLC29A2 SYNGAP1 TAF4 TCEAL7 TFAP2E TLE2 TMEM120B TMEM230 TMEM38B TMEM59 TNRC18 TNXB TPM2 TRERF1 TUBGCP6 UFC1 UFL1 ULK1 UNKL WNK2 YJEFN3 YWHAQ ZCCHC14 ZFTA ZGPAT ZNF512B

Column: 40478_2020_950_MOESM2_ESM.xlsx-Table_S17-Unnamed_22
Genes (449): AAK1 ABCD2 ABLIM1 ACHE ACSL6 ADAM11 ADAM22 ADAM23 ADARB1 ADCY1 ADD2 ADRB2 AFF2 AFF3 AGAP2 AKAP12 AKAP3 ALOXE3 ALS2 AMER3 AMIGO1 AMPH ANK1 AP3B2 ARHGAP44 ARHGEF10L ARHGEF3 ARL4C ARVCF ATP1A3 ATP2B2 ATP8B2 B4GALNT1 BARHL2 BICD1 BSN CA10 CA4 CABP1 CACNA1A CACNA1B CACNA1I CACNB2 CACNB3 CACNB4 CACNG2 CADM3 CADPS CADPS2 CALY CAMK2B CAMK2N2 CAMK4 CAMKK2 CBLN1 CBLN3 CCDC177 CCDC184 CCNJL CDC42BPG CDC7 CDH10 CDH15 CDH18 CDH22 CDH7 CDK14 CDON CEACAM19 CELF1 CELF3 CELF4 CELF5 CEND1 CHD5 CHD7 CHGB CLEC4G CLIP1 CLSTN3 CLVS1 CLVS2 CLYBL CNKSR2 CNPY1 CNR1 CNTN1 CNTN6 CNTNAP1 COL13A1 CORO2A CPLX1 CPLX2 CRTAM CRYM DAB2IP DDX25 DEF6 DGKD DIAPH1 DIRAS1 DISP2 DLG4 DLGAP1 DLGAP3 DNAJC12 DNM1 DOC2B DOK6 EBF1 ECE2 EEF1A2 EEF2K ELAVL4 EN2 ENO2 ENTPD6 EPB41 EPB41L5 EPDR1 EPHA6 EPHA7 ESYT3 ETV1 EVI2B EXPH5 FABP7 FAM153A FAT2 FAXC FBXL16 FBXO31 FBXO41 FBXO44 FBXW7 FCHSD1 FGF17 FGF5 FGF9 FHIP1A FLT3 FRY FSTL4 FSTL5 FZD7 GABBR2 GABRA1 GABRA6 GABRB2 GABRD GAL3ST4 GALNT18 GALNT9 GDAP1L1 GFOD1 GLRA2 GLS GNB5 GOLGA7B GOLGA8A GPR158 GPR162 GPR176 GPRIN1 GRAMD1B GRID2 GRIK2 GRIN2C GRM1 GRM4 HCN1 HECW1 HPCAL4 HRH3 HS3ST1 HTR5A HYCC2 IFNLR1 IFT122 IL16 INPP5J INSM1 IQSEC3 ITGA3 JADE3 JARID2 JMJD1C JPH1 JPH3 JPH4 KCNA1 KCNA2 KCNA3 KCNAB2 KCNB1 KCNC1 KCND2 KCNH1 KCNH2 KCNIP4 KCNJ12 KCNJ3 KCNK9 KCNQ2 KCNT1 KIAA0513 KIAA1586 KIAA1614 KLHDC8A KNDC1 KRAS KRT31 KSR2 L1CAM LGALSL LHX1 LZTS3 MAB21L1 MAL2 MAML2 MAMLD1 MAP2 MAP3K6 MAP7D2 MDGA1 ME3 MED13L MEGF10 MGAT5B MICAL2 MMP24 MORN1 MPP7 MSRA MTCL1 MTUS2 MYH10 MYO15A MYT1 MYT1L NBEA NCR3LG1 NDRG4 NEBL NEDD4L NELL2 NEURL1 NEUROD1 NEUROD2 NKX2-2 NMNAT2 NR1D1 NREP NRIP3 NRN1 NRXN1 NXPH3 NYNRIN OGDHL OLFM3 OPCML OPRM1 P3H3 PAK6 PANX2 PAX6 PAXIP1 PCBP3 PCLO PCSK2 PDE1A PDZD4 PDZD7 PEPD PFKM PHYHIP PIK3R3 PIP5K1B PISD PITPNM3 PKIA PKIB PLCB4 PLCL2 PLEKHA1 PLEKHD1 PLEKHG5 PLXNA2 PLXNC1 POLE POU2F1 PPFIA4 PPP3CA PPP3CB PRKAR1B PRKAR2B PRKCE PRR35 PRR36 PRRT2 PSD PSD3 PTCHD1 PTPN4 PTPRR RAB37 RAB3A RALYL RAP1GAP2 RASGRP1 RBFOX2 RBFOX3 REEP2 RELN RHBG RIMS3 RIMS4 RNF112 RNF148 RNF207 RPH3A RRAGD RUNX1T1 RWDD2B RYR2 SAMD14 SCAMP5 SCN2A SCN2B SCN4B SCNN1G SEL1L3 SEMA6B SEMA6C SEZ6 SH3BGRL SH3GL2 SHANK1 SHF SHISA8 SHROOM3 SLC12A5 SLC17A7 SLC22A31 SLC2A12 SLC38A1 SLC4A3 SLC6A17 SLC6A7 SLC7A8 SLC8A2 SLIT3 SLITRK4 SMPD3 SNAP25 SNAP91 SNCAIP SNCB SOCS7 SPHKAP SPTAN1 SPTB SPTBN4 SPTBN5 SRD5A3 SRRM3 SRRM4 SRSF12 ST8SIA3 ST8SIA5 STEAP2 STMN2 STMN3 STRBP STXBP1 STXBP5L SULT4A1 SUSD6 SV2B SVEP1 SVOP SYNE1 SYNGR1 SYNPR SYP SYT1 SYT12 SYT13 SYT14 SYT4 SYTL1 TAL1 TBC1D30 TBC1D9 TENM1 TFPT TIAM1 TIAM2 TLE5 TLL1 TMC2 TMEM130 TMEM145 TMEM151B TMEM178A TMEM63C TNFRSF25 TRAF1 TRIM17 TRIM7 TRIO TSPAN18 TSPAN7 TSPAN9 TTC39B TUB TUBA4A TUBB3 UBASH3B UBB ULBP1 ULK3 UNC13A UNC13C UNC5A UNCX VAT1L VGF VSNL1 VSX1 VWA5B2 WDFY4 WDR17 WSCD2 XK ZBTB18 ZBTB46 ZDBF2 ZFYVE28 ZIC1 ZIC2 ZIC4 ZIC5 ZNF154 ZNF273 ZNF346 ZNF57 ZNF671 ZNRF3

Column: 40478_2020_950_MOESM2_ESM.xlsx-Table_S17-Unnamed_32
Genes (481): AASS ABCA2 ABCA8 ACER3 ACTN2 ACTRT3 ADAMTS4 ADCY6 ADIPOR2 ADO ADORA1 ADSS1 AFMID AGPAT4 AIF1L AK5 ALCAM AMOTL2 ANKRD40 ANKS3 ANLN APBB2 APLP1 APOD ARAP2 ARHGAP22 ARHGAP23 ARHGEF2 ARHGEF37 ARL8A ARPC5 ARRDC2 ASIC2 ATP11A ATP8A1 BACE1 BBX BCAS1 BCL7A BEST1 BIN1 C10orf90 C1orf198 C21orf91 CA14 CAMTA2 CAPN3 CAPNS1 CARNS1 CAT CCDC136 CCDC88B CCDC90B CCNE2 CD22 CD9 CDC14B CDC42EP1 CDC42EP2 CDH8 CDK18 CELF2 CEP126 CERCAM CERS2 CFL1 CHADL CHMP2B CLCA4 CLDN11 CLDND1 CLMN CMTM5 CNDP1 CNP CNTN2 CNTNAP4 COBL COL16A1 COL4A5 COL9A2 COL9A3 COX6A1 CPD CPEB2 CPNE2 CPOX CPPED1 CREB5 CRYBG3 CTNNA1 CTNNA3 CTTNBP2 CXADR CYB5R2 CYP2J2 CYP51A1 CYP7B1 CYSTM1 CYTH3 DAAM2 DAD1 DAZAP2 DBNDD2 DENND5A DHCR7 DNAH17 DNAJC6 DOC2A DOCK1 DOCK10 DOCK5 DOCK9 DOHH DOK4 DPYD DPYSL5 DSCAML1 DST DYNC1I2 DZIP1 ECHDC2 EDIL3 EEF1A1 EFHD1 EFS EGLN3 ELK1 ELOVL1 ELOVL5 ENDOD1 ENOPH1 ENPP2 ENPP4 ENPP6 EPB41L2 EPHB1 ERBB3 ERC1 ERLN ERMN EVI2A EXOC3L1 FA2H FAM107B FAM124A FAM13C FAXDC2 FBXL7 FBXO32 FCHO1 FEZ1 FGD4 FGF1 FIS1 FLNB FMNL2 FNTA FOLH1 FRMD4B FRYL FSCN1 GAB1 GAB2 GABRB3 GAL3ST1 GALC GALNT6 GAPDH GATB GCLC GDE1 GFOD2 GJB1 GJC2 GLDN GLS2 GLTP GM2A GNAI1 GNB4 GPIHBP1 GPM6B GPR37 GPR62 GREM1 GRM3 GSN HAPLN2 HCFC2 HDAC11 HEATR5A HEPACAM HHATL HHIP HIP1 HIP1R HIPK2 HOXD1 HSD17B13 HSPA2 ICOSLG IFIT2 IFNGR1 IGSF11 IGSF8 INF2 IP6K3 IPO13 ITGA2 ITGB1 JAM3 KANK4 KCNH8 KCNJ10 KCNJ2 KIAA0930 KIAA1755 KIF13B KIFC2 KLHL4 KLK6 LAMP1 LAMP2 LANCL1 LARP6 LDB3 LGALS3BP LGI3 LGR5 LHPP LIPA LIPE LITAF LLGL1 LMF1 LMTK1 LPAR1 LPCAT2 LRP2 LRRC63 LRRC8B LRRC8D LZTS2 MAG MAGT1 MAL MAN2A1 MAN2A2 MAP3K11 MAP4K4 MAP7 MAPRE2 MARCKSL1 MAST3 MBNL2 MBNL3 MBP MFSD6 MICALL1 MID1 MOB3B MOBP MOG MOSPD2 MRPL51 MTM1 MTMR10 MTMR2 MVB12B MYBL1 MYLK MYO1D MYO1E MYO9B MYRF NACAD NCAM2 NCKAP5 NDE1 NDRG1 NDST2 NECAB1 NELFE NENF NFATC2IP NID2 NIPA1 NIPAL4 NKAIN2 NKX6-2 NPC1 NUBPL NXPE3 OIT3 OLIG1 OSBPL1A OTUD7B P2RX7 PACC1 PACS2 PADI2 PAPSS1 PAQR4 PAQR6 PAQR8 PARP1 PCDH9 PCSK6 PDE11A PDE1C PDE6B PDE8A PEX5L PHLDA3 PHLDB1 PHLPP1 PIEZO2 PIK3C2B PIP4K2A PLAAT3 PLAAT5 PLCL1 PLCXD2 PLD1 PLEKHB1 PLEKHG1 PLEKHG3 PLEKHH1 PLIN3 PLP1 PLXNB3 PMP22 POPDC1 PPFIBP1 PPFIBP2 PPP1R14A PPP2R3A PRKCQ PRR18 PRRG1 PSEN1 PTMA PTP4A2 PTPDC1 PTPN11 PTPRK PUF60 PXK QDPR QKI RAC1 RAPGEF5 RASGRF2 RASGRP3 RASSF2 RDH11 RDX RFFL RGS3 RHOA RHOU RNASE1 RNF125 RNF13 RNF130 RNF141 RNF152 RNF220 RNF43 RTKN RTN4 S100A1 S100B S1PR5 SALL1 SAR1B SCARB2 SCCPDH SCD SEC14L5 SECISBP2L SEMA3B SEMA4D SEMA5A SEMA6A SERINC5 SERPINI1 SETD7 SFRP2 SGK2 SH3BP4 SH3KBP1 SH3PXD2A SH3TC2 SHC4 SHROOM4 SHTN1 SIRT2 SIX4 SLAIN1 SLC11A2 SLC12A2 SLC22A15 SLC25A13 SLC31A2 SLC35A5 SLC44A1 SLC45A3 SLC4A2 SLC5A11 SLC9A9 SLCO1A2 SLCO3A1 SMIM5 SMPD1 SNX1 SORT1 SOX10 SOX8 SPATA13 SPATA6 SPECC1 SPOCK3 SPTLC2 SRCIN1 ST6GALNAC3 STRN STXBP3 STXBP6 SUN2 SYNJ2 SYPL1 TALDO1 TBC1D12 TBC1D8 TCP10L TF TJAP1 TMC6 TMC7 TMCC3 TMEM144 TMEM151A TMEM165 TMEM181 TMEM63A TMEM98 TMTC4 TP53INP2 TPM1 TPPP TPPP3 TRAFD1 TRIM11 TRIM59 TRPM6 TRPV3 TSPYL2 TTYH2 TUBA1A UBL3 UGT8 USP54 VAMP3 VLDLR VRK2 VSTM4 VWA1 WIPF1 WNK1 YWHAE ZCCHC24 ZDHHC20 ZDHHC9 ZEB2 ZFHX4 ZFYVE16 ZNF488 ZNF587B ZNF652

Column: 40478_2020_950_MOESM2_ESM.xlsx-Table_S19-Unnamed_7
Genes (198): AASS ABCA2 ADAMTS4 ADO AGPAT4 AIF1L ALCAM ANKRD40 ANLN APLP1 ARHGAP23 ATP8A1 BCAS1 C1orf198 CA14 CARNS1 CAT CD9 CDC42EP2 CDK18 CERS2 CHADL CLDN11 CLMN CMTM5 CNP COL4A5 CPOX CTNNA1 CYP2J2 CYP51A1 CYP7B1 CYTH3 DAZAP2 DBNDD2 DENND5A DOCK1 DOCK10 EFHD1 EGLN3 ELOVL1 ELOVL5 ENOPH1 ENPP4 ENPP6 EPHB1 ERBB3 ERMN EVI2A FA2H FAM107B FAM13C FMNL2 FNTA FOLH1 GAB1 GAL3ST1 GALC GALNT6 GJB1 GJC2 GLTP GM2A GPM6B GPR37 GPR62 GSN HAPLN2 HEATR5A HEPACAM HHIP HIP1R HIPK2 HSPA2 ITGB1 JAM3 KCNJ2 KIAA0930 KLHL4 LAMP1 LGI3 LGR5 LLGL1 LMF1 LMTK1 LPAR1 MAG MAGT1 MAL MAP4K4 MAP7 MBP MICALL1 MOB3B MOBP MOG MOSPD2 MTMR10 MYO1D MYRF NDE1 NDRG1 NID2 NIPA1 NIPAL4 NKAIN2 NKX6-2 NPC1 NXPE3 OTUD7B PACS2 PADI2 PAPSS1 PAQR6 PCDH9 PCSK6 PDE8A PHLDB1 PHLPP1 PLCL1 PLD1 PLEKHB1 PLEKHG3 PLEKHH1 PLP1 PLXNB3 PPFIBP1 PPP1R14A PPP2R3A PRKCQ PRR18 PRRG1 PTPDC1 QKI RAC1 RDX RFFL RHOA RNF13 RNF43 RTKN S100A1 S100B S1PR5 SALL1 SAR1B SCARB2 SCCPDH SCD SEC14L5 SECISBP2L SEMA4D SEMA5A SEMA6A SERINC5 SGK2 SH3BP4 SHC4 SIRT2 SLAIN1 SLC12A2 SLC35A5 SLC44A1 SLC45A3 SNX1 SOX10 SOX8 SPECC1 SPOCK3 SPTLC2 ST6GALNAC3 STRN SUN2 SYPL1 TALDO1 TBC1D12 TF TJAP1 TMC7 TMCC3 TMEM144 TMEM165 TMEM63A TMEM98 TP53INP2 TPPP TRIM59 TTYH2 UBL3 UGT8 USP54 VAMP3 VRK2 WIPF1 WNK1 ZCCHC24 ZDHHC9 ZNF488
